Paper: PMC9552175
Gene lists read by software from the paper's tables and supplementary files (Rummagene). Names were converted to human gene symbols, whatever the organism studied; row order is not kept.

Column: DataSheet_1.docx-0-Gene
Caption: clearly influence the immune phenotype of patients (exact panel targets can be found in **Supplementary Table 2**)  Click here for additional data file
Genes (48): IDH1 CDK4 POLE AKT3 H3-3A ERBB4 JAK2 NTRK1 RET EGFR GNAS MYC PDGFRB FGFR1 FGFR2 ALK PTEN H3-3B MAP2K1 MTOR RAF1 CDK6 ESR1 ERBB2 CTNNB1 PDGFRA B2M MDM2 MET CCND3 PIK3CA FGFR3 AKT2 BRAF NTRK3 CCND1 GNAQ GNA11 AKT1 KIT H3C2 RAC1 KEAP1 IDH2 HRAS KRAS NRAS ARAF
